Gene lists read by software from the paper's tables and supplementary files (Rummagene). Names were converted to human gene symbols, whatever the organism studied; row order is not kept.

Genes (5): SERPINI1, BCHE, PDCD10, ZBBX, WDR49
Column: v1.xml-Table_3-Gene

Paper: PMC5503794
